Paper: PMC6878650
Gene lists read by software from the paper's tables and supplementary files (Rummagene). Names were converted to human gene symbols, whatever the organism studied; row order is not kept.

Column: 13058_2019_1214_MOESM9_ESM.xlsx-Sheet1-Unnamed_1
Caption: RNA was isolated using Tri Reagent (Sigma Aldrich, **9**)  Additional file 9: Table S2. qRT-PCR primer sequences
Genes (7): COL1A1 COL3A1 FN1 DCN MMP10 MMP1 A2M
